Paper: PMC12237613
Source: Rummagene, which extracts columns of genes from supplementary tables. Genes are given as human symbols even where the study used another organism, and not in the table's order.

Column: Table_1.docx-0-The_general_information_of_the_family_members_exhibiting_ataxia_1
Genes (6): TTPA, ATXN3, ATXN1, ATXN2, ATP1A3, ATM
